Paper: PMC11775607
Gene lists read by software from the paper's tables and supplementary files (Rummagene). Names were converted to human gene symbols, whatever the organism studied; row order is not kept.

Column: gkae1325_supplemental_file.pdf-2-Primary_Antibody
Genes (20): ATP5F1A CD36 COXFA4 ELAC2 GAPDH GTPBP10 HSP90AA1 LIPE MRPL12 MRPL37 MRPS16 MRPS35 MT-ATP6 MT-ND4 MT-ND6 MTG2 PRORP RCC1L SDHA VDAC1
